Paper: PMC10700618
Source: Rummagene, which extracts columns of genes from supplementary tables. Genes are given as human symbols even where the study used another organism, and not in the table's order.

Column: main.nxml--Gene
Caption: fusion (EX13:EX15), in addition to the coexistence of EGFR exon 19 deletion (Fig. 2A–C, **Table 1**)  Gene alterations for treatmentEGFRGAB2ZFHX3ASTN1METMAP2K4HIST1H1C
Genes (7): ASTN1, EGFR, GAB2, H1-2, MAP2K4, MET, ZFHX3
